Gene lists read by software from the paper's tables and supplementary files (Rummagene). Names were converted to human gene symbols, whatever the organism studied; row order is not kept.

Genes (5): ERG, HOXA1, MAP7, MSMO1, PGK1
Column: Table1.DOCX-0-gene; fgene-12-705851.nxml--Gene
Caption: Click here for additional data file

Genes (10): CYP51A1, DHCR7, FDPS, HMGCR, HMGCS1, IDI1, MVD, SCD, SQLE, SREBF2
Column: fgene-12-705851.nxml--Correlated_gene; Table2.DOCX-0-Correlated_Gene
Caption: used to screen and obtain 10 genes that were highly correlated with MSMO1 expression (**Table 2**)  Top 10 genes correlation with MSMO1 in CESCIDI1CYP51A1SREBF2SQLEHMGCS1DHCR7HMGCRFDPSSCDMVD

Paper: PMC8573162
